Source: Rummagene, which extracts columns of genes from supplementary tables. Genes are given as human symbols even where the study used another organism, and not in the table's order.

Genes (9): B3GLCT, CA9, CEP55, CHIT1, CHRNB1, DNAH2, ERBB2, PDE4DIP, ZNF207
Column: 12885_2015_Article_1549.nxml--Unnamed_0
Caption: 3 years apart. We previously identified a rare PRDM9 allele segregating within the familly [**1**]  Non-synonymous homozygous variants and compound heterozygous shared by both childhood pre-B ALL siblingsCompound heterozygousrs137976282CEP55rs2293277DNAH2rs79350244rs117465420rs78354379PDE4DIPrs1698683HomozygousB3GALTLCA9CHIT1CHRNB1ERBB2ZNF207

Paper: PMC4512039
